Paper: PMC11914463
Source: Rummagene, which extracts columns of genes from supplementary tables. Genes are given as human symbols even where the study used another organism, and not in the table's order.

Column: 41598_2025_Article_93769.nxml-Table_1-Hub_genes; 41598_2025_Article_93769.nxml-Table_3-Genes
Genes (10): RSL1D1 RPL24 RPL12 MRPS15 RPL7L1 MRPL15 TUFM MRPS5 MRPL33 MRPL22
